Paper: PMC3755444
Source: Rummagene, which extracts columns of genes from supplementary tables. Genes are given as human symbols even where the study used another organism, and not in the table's order.

Column: CDI2013-245928.nxml--Costimulation_receptor_ref
Genes (5): TNFRSF9, CD40, ICOSLG, CD27, CTLA4
